Paper: PMC6746959
Source: Rummagene, which extracts columns of genes from supplementary tables. Genes are given as human symbols even where the study used another organism, and not in the table's order.

Column: Table_2.xlsx-Supplementary_Table_2-Unnamed_6
Caption: least one of these requirements were selected as a higher confidence target list ( **Table S2**)  Selected CNV targets based on replication set, previous knowledge and biological supports  Click here for additional data file
Genes (29): AGPS, BRWD1, CDC42BPA, CDK11B, COL11A1, DPH3, EFTUD2, EPHA3, FUS, FXR1, GAR1, GLS, HNRNPU, IQGAP3, IRAK3, ITGAV, LAMB3, LGALS9, LRP4, LYN, MFF, MYEF2, PLCZ1, RANBP1, RANBP2, SLC12A2, SMC4, TTC3, UGGT1

Column: fgene-10-00819.nxml--Gene_ID
Caption: through surgery. Four CNV regions were validated through this process ( Tables 2 and **3**)  RNA-Seq validation for target CNVsLIMS1Left ventricleGCC2RANBP2TTC3Right atriumMAP3K7CLAtrial septum
Genes (5): GCC2, LIMS1, MAP3K7CL, RANBP2, TTC3

Column: Table_1.xlsx-Supplementary_Table_1-Gene
Caption: any of the replication control datasets. In other words, the filtered discovery set ( **Table S1**)  CNV targets that not occurred in any health controls, and supported by at least one evidence from previous knowledge, biological supports or replication set  Click here for additional data file
Genes (88): ADCY5, AGPS, AMHR2, ANK3, APC, ARID4A, ATE1, BARD1, BRWD1, C8B, CACNA1E, CACNA2D1, CDC42BPA, CDK11B, CMPK1, COL11A1, COL5A2, COL9A2, CSRP2, CYP3A43, DOCK7, DPH3, EFTUD2, EPHA3, ERBB4, FRMD4B, FUS, FXR1, GAR1, GLS, HNRNPU, HSPD1, IQGAP3, IRAK3, ITGA2B, ITGAV, KCNMA1, LAMB3, LDB3, LDLRAP1, LGALS9, LRP4, LTBP4, LTN1, LYN, MAT1A, MFF, MMP2, MUTYH, MYBPC1, MYEF2, NAGS, NFKBIZ, NID2, NPHS2, NRG1, NRXN1, OCA2, ORC4, PIGU, PKHD1L1, PLCZ1, PPP1CC, RABGAP1, RANBP1, RANBP2, RBPJ, REEP1, RHOA, SCGN, SCN2A, SCNN1G, SEZ6L2, SHTN1, SKIC3, SLC12A2, SLC35D1, SLC41A1, SMC4, SORT1, TBCK, TTC3, UGGT1, UROC1, UROD, USH2A, USP39, ZAP70
